Paper: PMC5617458
Gene lists read by software from the paper's tables and supplementary files (Rummagene). Names were converted to human gene symbols, whatever the organism studied; row order is not kept.

Column: oncotarget-08-61709.nxml--Parameter
Genes (5): HPN, MT1E, OLR1, GPR52, EZH2
